Source: Rummagene, which extracts columns of genes from supplementary tables. Genes are given as human symbols even where the study used another organism, and not in the table's order.

Genes (105): AARS1 ACTB ACTG1 ANOS1 ARCN1 BAK1 CALR CARS1 CHAC1 CNBP COL4A6 DAD1 DARS1 EEF1A1 EGR3 EIF2S2 EIF2S3 EIF4E1B EIF5 EPRS1 FCGBP FKRP GAPDH GATM GFI1 GIN1 GOLGA4 H2BC13 H4C1 HDLBP HM13 HSP90AA1 HSPA4L HSPA5 HSPA8 HSPA9 HSPD1 HSPE1 HYOU1 IARS1 KIAA0319 KRTCAP2 MAP1B MAT2A MSN MT-CYB MYH10 MYH7 NARS1 NKX6-1 NYNRIN P4HB PCK2 PDIA3 PDIA5 PDZRN4 RARS1 RPL11 RPL14 RPL17 RPL18A RPL27A RPL3 RPL34 RPL5 RPLP0 RPS13 RPS17 RPS25 RPS29 RPS8 RTL1 RUNX3 SAR1A SEC61A2 SLC17A5 SLC3A2 SLC7A6 SND1 SNRNP70 SOX8 SPTBN1 SRSF10 SSR3 ST13 STIP1 STT3A TARS1 TCF7 TMED7 TOP1 TP63 TRAF2 TRAF3 TRAF6 TRAM1 TUBA1A TUBB4B UBB UFC1 UGGT1 XBP1 XIAP YARS1 ZBED1
Column: 41467_2024_54720_MOESM10_ESM.xlsx-1dpamitolowscRNAseq_summary-Unnamed_1

Genes (6): GATM HSPA9 HSPD1 HSPE1 MT-CYB PCK2
Column: 41467_2024_54720_MOESM10_ESM.xlsx-1dpamitolowscRNAseq_summary-Unnamed_3

Genes (525): A1CF AAMDC ABCE1 ABCF1 ACADSB ACAT1 ACP2 ACTG1 ADARB2 ADCY1 ADD3 ALDOC ALKBH8 ANAPC2 ANK1 ANKRA2 ANKRD16 APEX1 APOB APP AQP11 AQP4 ARIH1 ARL16 ARMC1 ARPC3 ASH2L ASMTL ASPM ATAD3B ATF7IP ATIC ATPAF2 ATRX AURKA B3GNT7 BCAS2 BCS1L BIRC2 BUD23 CACTIN CAD CARHSP1 CARNMT1 CASP3 CBFA2T2 CBFB CBX3 CCDC12 CCNB1 CCNB2 CD82 CDC20 CDC25C CDC7 CDK2AP2 CDKAL1 CDT1 CELF5 CENPS CHAF1A CHCHD10 CHCHD7 CHD4 CHERP CHIC2 CKAP5 CKS2 CLN8 CLNS1A CLP1 CNIH1 CNPY3 COA4 COMMD2 COPS2 COPS5 COQ8A COX17 CPSF3 CRNKL1 CSE1L CTPS1 CTR9 CTSA CTSB CTSC CTSD CTSL CTSV CUL4A DCDC2B DCTN1 DDOST DDX18 DDX23 DDX4 DDX54 DHODH DHPS DHX38 DIS3L DLGAP1 DNAJC13 DNM1L DOCK1 DTWD1 DTYMK DUT DYNLL2 EEF1AKMT2 EEF1AKMT3 EGR1 EGR4 EIF1 EIF2S1 EIF3I EIF3M EIF4E2 EIF4EBP3 EIF4G3 ELAVL2 ELMOD1 ELP1 ELP3 EMC6 ENPP4 ENPP6 EPC1 ERCC6L ERLIN2 ESF1 ESPL1 EXO1 EXOSC2 EXOSC5 EXOSC8 FABP3 FAM120B FANCD2 FARSA FAXC FBL FBP1 FCGBP FLOT1 FNTB FOXC2 FTSJ3 GADD45GIP1 GAR1 GINS3 GLE1 GLRX5 GNL2 GNPDA2 GRIN1 GSKIP GSTCD GTF2F2 H1-8 H2AC1 H2AC20 H2AJ H2AZ1 HAAO HAGH HBS1L HDGFL3 HDHD3 HELZ2 HEMK1 HIGD2A HMGB1 HMGCL HNRNPF HOXC12 HPD HPGDS HSD17B10 HSP90AA1 HSPA8 HSPG2 ING5 INTS2 IPO5 IQSEC1 IRX2 ISOC1 IVNS1ABP IWS1 JUN KDM1A KDM1B KHNYN KIF15 KIF21B KIF23 KIF4B KLHDC3 KPNA2 KPNB1 KRTCAP2 KYNU LBR LCMT1 LIG1 LIMA1 LIPF LIPT2 LLGL1 LMNA LRMDA LRWD1 LYAR MACO1 MAN2B1 MAN2C1 MAOB MAP3K3 MCM2 MCM3 MCM4 MCM5 MCM6 MCM7 MCPH1 MDH1 MED10 MED17 MED6 METTL16 METTL17 METTL21A METTL9 MEX3D MFAP1 MICOS13 MMP25 MND1 MOCS2 MPPED1 MRE11 MRNIP MRPL12 MRPL17 MRPL2 MRPL24 MRPL27 MRPL38 MRPL39 MRPS18C MRPS2 MRPS22 MRPS28 MRPS33 MRPS6 MSH2 MSH6 MT-ATP6 MT-CO1 MT-ND1 MT-ND3 MT-ND4 MT-ND5 MTERF3 MTG1 MTRF1L MTX1 NAA40 NAB1 NAP1L1 NASP NBN NCAPG NCLN NDUFB3 NDUFS7 NDUFS8 NEDD8 NFYB NHP2 NIF3L1 NIFK NIPBL NKAPL NLK NME2 NOAZFP NOL4L NOP10 NOP58 NSD3 NTAQ1 NTMT1 NUBP1 NUBPL NUDCD1 NUDCD2 NUDT8 NUP107 NUP160 NUP205 NUP210 NUP50 NUP85 OMA1 OPA1 ORC4 OSGEP OXNAD1 PAK1IP1 PANX2 PAPOLG PBDC1 PCIF1 PCK1 PCNA PDCL3 PDE12 PDPK1 PELO PES1 PEX5 PGLYRP2 PGM3 PHAX PHRF1 PIAS2 PIGG PIM1 PIWIL1 PLA2G15 PLAC8L1 PLB1 PLIN5 PLK1 PMS1 PNLDC1 PNN POGZ POLA1 POLA2 POLE POLR2A POLR2I PPIA PPIH PPM1G PPP4C PRC1 PRDX2 PRIM1 PRIM2 PRKG2 PRKRIP1 PRMT6 PROM1 PRPF19 PRPF38A PRPSAP1 PRSS33 PSAP PSAPL1 PSENEN PSMA6 PSMB1 PSMD3 PSME3 PTCD1 PTPMT1 PUM3 PUS7 PYROXD1 RAB5IF RAD21 RAD50 RAD51 RAE1 RANBP2 RARS2 RASEF RBBP4 RBM18 RBM22 RCOR3 RFC2 RFC3 RFC4 RFC5 RNF10 RNF126 RNF170 RNF8 RPA1 RPF2 RPL27A RPL6 RPL7 RPS10 RPS5 RPS6KA5 RREB1 RRM1 RRM2 RRM2B RRS1 RTF2 RTN4IP1 RUNX1 RUNX3 SAE1 SAP18 SAP30BP SAT2 SATL1 SBDS SCAND3 SENP7 SENP8 SET SF3B2 SF3B3 SFRP5 SFSWAP SHMT1 SLBP SLC13A3 SLC15A1 SLC46A1 SLC47A1 SLC8A3 SMC2 SNRPA1 SNRPB2 SNRPC SNRPD1 SNU13 SNW1 SOX12 SOX6 SPTBN1 SRPK2 SRSF10 SRSF4 SRSF9 STK33 STRAP STX17 SUMO3 SUPT16H SURF2 SYP TBC1D13 TDRD12 TDRD5 TDRD9 TDRKH TEX261 TFB1M TFDP1 THOP1 TIMCC TIMM17A TIMM50 TMA16 TMED7 TMEM144 TMEM161B TMEM177 TMEM214 TMEM70 TNXB TOB2 TOMM20 TOMM40 TOPBP1 TRA2B TRAF2 TRAF3 TRAF4 TRAF6 TSLIG1 TTPAL TUBA3D TUBB4B TXN2 TYMS TYW2 U2AF1L4 U2AF2 UBA2 UBA52 UBB UBE2A UBE2J1 UBE2J2 UBFD1 UPF3A UTP18 UTP3 VAPA VBP1 VDAC2 VPS72 WASHC3 WDHD1 WDR74 WDR82 WEE2 WRN WWTR1 XIAP XPO7 YARS2 YBX2 YIPF5 YWHAB YWHAE ZAN ZDHHC6 ZGPAT ZMYM5 ZNF341 ZNF609
Column: 41467_2024_54720_MOESM10_ESM.xlsx-1dpamitolowscRNAseq_summary-Unnamed_5

Genes (66): ACADSB ACAT1 ATAD3B ATPAF2 BCS1L CASP3 CHCHD10 COA4 COQ8A COX17 DHODH DUT GADD45GIP1 GLRX5 HAGH HEMK1 HIGD2A HMGCL LIPT2 METTL17 MRPL12 MRPL17 MRPL2 MRPL24 MRPL27 MRPL38 MRPL39 MRPS18C MRPS2 MRPS22 MRPS28 MRPS33 MRPS6 MT-ATP6 MT-CO1 MT-ND1 MT-ND2 MT-ND3 MT-ND4 MT-ND5 MTERF3 MTG1 MTRF1L MTX1 NDUFB3 NDUFS7 NDUFS8 NUBPL OMA1 OPA1 PTCD1 PTPMT1 RAB5IF RARS2 RTN4IP1 STX17 TFB1M TIMM17A TIMM50 TMEM177 TMEM70 TOMM20 TOMM40 TXN2 VDAC2 YARS2
Column: 41467_2024_54720_MOESM10_ESM.xlsx-1dpamitolowscRNAseq_summary-Unnamed_7

Genes (229): AARS1 ABCF1 ACSL4 ACY1 ADK AFG3L2 ALDH2 ATP5F1A ATP5F1C ATP5MC2 BAG6 BCKDHA BRF1 BTF3 C1QBP CALR CALU CARS1 CASZ1 CBR1 CCAR2 CCT3 CCT6A CHD1 CHORDC1 CLUH CNBP COX17 COX5A CRNKL1 CYC1 CYLD DARS1 DBI DDOST DNAJB4 DNAJC2 DNAJC7 DYNC1H1 EEF1A1 EEF1B2 EEF1G EEF2 EGR4 EIF1AX EIF3A EIF3I EIF4B ENO1 EPRS1 FABP3 FAU FBP1 FKBP4 FMNL2 GAPDH GBF1 GFM1 GLUD1 GNL2 GNL3 GOLGA3 GSK3B GSPT1 H2AC1 H2AJ H4C1 HDAC2 HNRNPL HSP90AA1 HSPA4L HSPA5 HSPA8 HSPA9 HSPD1 HSPE1 IARS1 IPO7 KDM5B LAPTM4B LARS1 LETM1 MAK16 MDH1 MEX3D MIX23 MRPL3 MRPS2 MRPS5 MSH6 MT-CYB NDUFA13 NDUFA9 NDUFB3 NIF3L1 NIPBL NKX6-1 NME1 NOB1 NOP56 NUP210 PA2G4 PABPC1 PCK2 PDIA5 PDIA6 PES1 PHB1 PHB2 PIWIL1 PPIA PRDX4 PRKDC PTGES2 RACK1 RAN RBL2 RBM25 RPL10 RPL10A RPL11 RPL12 RPL13 RPL13A RPL14 RPL15 RPL17 RPL18 RPL18A RPL19 RPL21 RPL22 RPL23 RPL23A RPL24 RPL26 RPL27 RPL27A RPL28 RPL3 RPL31 RPL32 RPL34 RPL35A RPL36 RPL36A RPL37 RPL37A RPL4 RPL5 RPL6 RPL7 RPL7A RPL8 RPL9 RPLP0 RPLP1 RPLP2 RPN1 RPS10 RPS11 RPS12 RPS13 RPS14 RPS15 RPS15A RPS16 RPS17 RPS19 RPS2 RPS20 RPS23 RPS24 RPS25 RPS26 RPS27A RPS27L RPS29 RPS3 RPS3A RPS4Y1 RPS5 RPS6 RPS7 RPS8 RPS9 RPSA RRS1 RTF1 SCAPER SDHA SDHB SDHD SEC61B SERBP1 SET SF3A1 SIN3A SLC17A5 SLC25A6 SLC4A8 SLC7A6 SNW1 SOD1 SOD2 SPTBN1 SSR1 ST13 STIP1 TARS1 THOP1 TLN1 TNXB TPI1 TPT1 TSPAN7 TUBA1A TUBB4B TUFM UBA52 UQCRC1 UQCRFS1 UQCRH XBP1 YBX2 YBX3 YWHAE ZAN ZBED1
Column: 41467_2024_54720_MOESM10_ESM.xlsx-1dpamitolowscRNAseq_summary-Unnamed_9

Genes (31): ALDH2 ATP5F1A ATP5F1C ATP5MC2 BCKDHA C1QBP COX17 COX5A CYC1 GFM1 GLUD1 HSPA9 HSPD1 HSPE1 LETM1 MRPL3 MRPS2 MRPS5 MT-CYB NDUFA13 NDUFA9 NDUFB3 PCK2 SDHA SDHB SDHD SOD2 TUFM UQCRC1 UQCRFS1 UQCRH
Column: 41467_2024_54720_MOESM10_ESM.xlsx-1dpamitolowscRNAseq_summary-Unnamed_11

Genes (39): ACP2 ACTB APOB BIRC2 CD82 CDC25C CELF5 CFL1 COTL1 CTSA CTSB CTSC CTSL CTSV CYRIB DNM1L DOCK1 GATA4 HAAO HPGDS JUN LAMA1 MIB2 MT-ATP6 MT-ND3 MT-ND4 PGLYRP2 PLAC8 PLBD2 PLIN5 POLR2A PSAP RUNX1 TRAF2 TRAF3 TRAF6 UBB ZNF341 ZNF609
Column: 41467_2024_54720_MOESM10_ESM.xlsx-1dpamitolowscRNAseq_summary-Unnamed_13

Genes (154): ACSL4 ADARB2 AHSA1 AIP ANKRD30BL ARF1 ARF3 ARF5 ATP5MC2 BAG3 CACYBP CALR CCNB1 CCT2 CCT3 CDK2AP2 CHD1 CHORDC1 CIAPIN1 CLK2 CNBP COPB1 COPS5 COTL1 CREB3L1 CRNKL1 CSNK2B CSTF2 DAD1 DNAJB2 DNAJB4 DNAJC1 DNAJC7 EEF1G EGR3 EGR4 EIF4A1 EIF4E1B EIF5A FBP1 FKBP4 FKRP FOXF1 GAR1 GATM GFI1 GLRX GSK3B H1-8 H2BC18 H4C1 HDLBP HM13 HMGB1 HPGDS HSP90AA1 HSPA4L HSPA5 HSPA8 HSPA9 HSPD1 HSPE1 JUN KIAA0319 KRTCAP2 L2HGDH LAPTM4B MAK16 MRPL12 MRPL2 MRPS33 MSN MT-CO1 MT-ND1 MT-ND5 NAP1L1 NDUFB3 NDUFB8 NDUFS4 NKX6-1 NOP56 NUCB1 NUDC NUP210 P4HB PA2G4 PDCD6 PDIA5 PMPCB PPIA PPP1R3C PRPSAP1 PTGES2 PTPMT1 RAB5IF RAD51 RBL2 RBM12 RCN2 RDH13 RNF7 RPAP3 RPL11 RPL13 RPL23A RPL27A RPL28 RPL7A RPN1 RPS13 RPS4Y1 RUVBL1 SAP18 SAR1A SEC61A2 SEC61B SELENOS SET SF3B2 SMARCE1 SND1 SNRPA SNW1 SOX8 SRP72 SRSF10 SSR2 SSR3 STIP1 STT3A TAGLN3 TARS1 TCP1 TDRKH TMED7 TMEM33 TOMM70 TP63 TRAF2 TRAF3 TRAM1 TUFM UBB UBE2A UFL1 UGGT1 UQCC1 VDAC2 XBP1 XIAP YIF1B YY1 ZBED1 ZFAND5
Column: 41467_2024_54720_MOESM10_ESM.xlsx-1dpamitolowscRNAseq_summary-Unnamed_17

Genes (20): ATP5MC2 GATM HSPA9 HSPD1 HSPE1 L2HGDH MRPL12 MRPL2 MRPS33 MT-CO1 MT-ND1 MT-ND5 NDUFB3 NDUFB8 NDUFS4 PTPMT1 RAB5IF TUFM UQCC1 VDAC2
Column: 41467_2024_54720_MOESM10_ESM.xlsx-1dpamitolowscRNAseq_summary-Unnamed_19

Genes (201): ACTB ACTG1 ACY1 ADARB2 APOB ARMC1 ASMTL ASPM ATIC AURKA BCS1L CAD CBFA2T2 CBFB CBX3 CCNB1 CCNB2 CDC20 CDC25C CDK1 CDK12 CDT1 CELF5 CHAF1A CHTF18 CKAP5 CKS2 CTPS1 CTSL CTSV DCTD DCTN1 DDB1 DDX18 DDX21 DDX39B DDX4 DDX55 DEUP1 DIS3L2 DKC1 DLGAP1 DNM1L DUT EIF3J ERCC6L ESF1 ESPL1 EXO1 EXOSC3 FAM120B FAM32A FANCD2 FAXC FLOT1 FSCN1 GATA3 GIN1 GINS3 GLRX3 GPATCH4 GPX4 H1-8 H2AC1 H2AJ H2AZ1 H2BC13 H3C15 HAT1 HMGB1 HPGDS HSD17B10 KIF15 KIF20A KIF23 KIF4B KPNA2 KPNB1 KRI1 LHFPL7 LIMA1 LLGL1 LMNA LRWD1 LSM14B LYAR MAP2K6 MCAT MCM2 MCM3 MCM4 MCM5 MCM6 MCM7 MDH2 MFN1 MGME1 MIB2 MND1 MRNIP MRPL17 MRPL3 MRPS7 MYH7 NASP NAV2 NBN NELFCD NME2 NUP133 NUP160 NUP210 NUTF2 OPA1 ORC3 ORC4 PARP1 PARP2 PCNA PGM3 PIWIL1 PKN2 PLK1 PMS1 POLA1 POLD1 POLE POLH POLR2A POLR2H PRC1 PRDX2 PRIM1 PRIM2 PRMT1 PTPMT1 QNG1 RAB5IF RAD21 RAD50 RAD51 RANGAP1 RASEF RBBP4 RBFOX3 RFC2 RFC5 RNF170 RNF8 RPA1 RPLP2 RPS5 RRM1 RRM2 RRM2B RTL1 RUNX1 SCAP SHMT1 SLBP SLC25A19 SMC2 SMC3 SMC4 SNRPC SPOUT1 SPTBN1 SRRT SRSF10 SSRP1 SUPT16H SYNE1 TASOR TDRD1 TDRD12 TDRD6 TDRD7 TDRD9 TOB2 TOPBP1 TRA2B TRAF2 TRAF3 TRAF4 TTPAL TUBA3D TUBB4B TYMS UBA2 UBB UBFD1 WASHC3 WDR82 YBX2 YBX3 YWHAB YWHAE ZAN ZMYM5 ZNF341 ZNF609
Column: 41467_2024_54720_MOESM10_ESM.xlsx-1dpamitolowscRNAseq_summary-Unnamed_21

Genes (14): BCS1L DNM1L DUT MCAT MDH2 MFN1 MGME1 MRPL17 MRPL3 MRPS7 OPA1 PTPMT1 RAB5IF SLC25A19
Column: 41467_2024_54720_MOESM10_ESM.xlsx-1dpamitolowscRNAseq_summary-Unnamed_23

Genes (168): AARS1 ACTB ACTG1 ADGRL4 AKAP14 ALG2 ANOS1 ARCN1 ASNS ASTL ATP1B1 BAK1 BIRC3 CALML3 CALR CAPNS2 CARS1 CEP20 CHAC1 CNBP COL4A6 COL7A1 CYP2J2 DAD1 DARS1 DRGX EEF1A1 EGR3 EGR4 EIF2S1 EIF2S2 EIF2S3 EIF4E1B EIF5 EPRS1 FCGBP FKRP GABRB2 GABRB3 GAPDH GATM GFI1 GIN1 GOLGA4 GTPBP2 H2BC13 H4C1 HADH HDLBP HM13 HSP90AA1 HSPA4L HSPA5 HSPA8 HSPA9 HSPD1 HSPE1 HYOU1 IARS1 KIAA0319 KLF13 KLF4 KLK13 KRTCAP2 KYNU L3HYPDH LMNA LRRC58 MAP1B MAT2A MEAF6 METTL27 MPV17L2 MRC1 MRC2 MSN MT-CO1 MT-CYB MYH10 MYH7 NARS1 NKX6-1 NPC2 NPSR1 NYNRIN P4HB PCK2 PDIA3 PDIA5 PDZRN4 PHGDH PI16 PLA2G3 PLS3 POGLUT2 PSAT1 RARS1 REC114 RPL11 RPL14 RPL17 RPL18A RPL27A RPL3 RPL34 RPL5 RPLP0 RPS13 RPS17 RPS25 RPS29 RPS8 RTL1 RUNX3 SAR1A SAT2 SEC61A2 SEC61B SLC17A5 SLC3A2 SLC49A3 SLC60A2 SLC6A6 SLC7A6 SMIM30 SMIM7 SMPDL3B SND1 SNRNP70 SOX8 SPRED1 SPTBN1 SRSF10 SSR3 ST13 STIP1 STT3A TARS1 TCF7 TIMM9 TLCD1 TMED7 TMEM107 TMEM216 TMEM230 TOP1 TP63 TRAF2 TRAF3 TRAF6 TRAM1 TTN TUBA1A TUBB2B TUBB3 TUBB4B TUT7 UBB UFC1 UGGT1 WFIKKN2 XBP1 XIAP YARS1 ZAN ZBED1 ZBED5 ZNFX1
Column: 41467_2024_54720_MOESM10_ESM.xlsx-total_DEGs_in_X_RNAi_summary-Unnamed_1

Genes (11): GATM HADH HSPA9 HSPD1 HSPE1 MPV17L2 MT-CO1 MT-CYB PCK2 PHGDH TIMM9
Column: 41467_2024_54720_MOESM10_ESM.xlsx-total_DEGs_in_X_RNAi_summary-Unnamed_3

Genes (645): A1CF AAMDC ABCE1 ABCF1 ABCF3 ACADSB ACAT1 ACP2 ACTBL2 ACTG1 ADARB2 ADCY1 ADD3 AHNAK ALDOC ALKBH8 ANAPC2 ANK1 ANK3 ANKRA2 ANKRD16 ANKRD30BL APEX1 APOB APP AQP1 AQP11 AQP4 ARIH1 ARL16 ARMC1 ARPC3 ASH2L ASMTL ASPM ATAD3B ATF7IP ATIC ATP8A1 ATPAF2 ATRX AURKA B3GNT7 BANF1 BCAS2 BCS1L BIRC2 BRK1 BUD23 CACTIN CAD CALML5 CARHSP1 CARNMT1 CASP3 CBFA2T2 CBFB CBX3 CCDC12 CCDC175 CCDC60 CCNB1 CCNB2 CD82 CDC20 CDC25C CDC7 CDK2AP2 CDKAL1 CDT1 CELF5 CENPS CEP162 CHAF1A CHCHD10 CHCHD7 CHD4 CHERP CHIC2 CKAP5 CKS2 CLIP2 CLN8 CLNS1A CLP1 CNBP CNGA3 CNIH1 CNPY3 CNTRL COA4 COG4 COL4A6 COMMD2 COPS2 COPS5 COQ8A COX17 COX19 CPSF3 CRNKL1 CSE1L CTPS1 CTR9 CTSA CTSB CTSC CTSD CTSL CTSV CUL4A DAPK1 DCAF6 DCDC2 DCDC2B DCLK3 DCTN1 DDOST DDX17 DDX18 DDX23 DDX4 DDX5 DDX54 DHODH DHPS DHX38 DIS3L DISP1 DLGAP1 DMRT2 DNAH10 DNAJC13 DNM1L DOCK1 DSCC1 DST DSTYK DTHD1 DTWD1 DTYMK DUT DYNLL2 EEF1AKMT2 EEF1AKMT3 EGR1 EGR4 EIF1 EIF2S1 EIF3I EIF3M EIF4E2 EIF4EBP3 EIF4G3 ELAVL2 ELMOD1 ELP1 ELP3 EMC6 ENPP4 ENPP6 EPC1 ERC1 ERCC6L ERLIN2 ESF1 ESPL1 EXO1 EXOSC2 EXOSC5 EXOSC8 FABP3 FAM120B FANCD2 FARSA FAXC FBL FBP1 FCGBP FHAD1 FHOD3 FKBP1B FLOT1 FNTB FOXC2 FTSJ3 GABPB1 GADD45GIP1 GAR1 GINS3 GLE1 GLRX5 GNL2 GNPDA2 GRIN1 GRN GSKIP GSTCD GTF2F2 GTF2IRD2 GTF2IRD2B H1-8 H2AC1 H2AC20 H2AJ H2AZ1 H3-5 H3C15 H4C1 HAAO HAGH HBS1L HDGFL3 HDHD3 HELZ2 HEMK1 HIGD2A HMGB1 HMGCL HNRNPF HOXC12 HPD HPGDS HSD17B10 HSP90AA1 HSPA8 HSPE1 HSPG2 HVCN1 ID4 ING5 INTS2 IPO5 IQSEC1 IRX2 ISOC1 IVNS1ABP IWS1 JUN KDM1A KDM1B KHNYN KIAA1586 KIAA2012 KIF15 KIF21B KIF23 KIF27 KIF4B KLHDC3 KPNA2 KPNB1 KRTCAP2 KYNU LAMA2 LAP3 LBR LCMT1 LIG1 LIMA1 LIPF LIPT2 LLGL1 LMNA LMNB1 LRMDA LRRCC1 LRWD1 LYAR MACO1 MAN2B1 MAN2C1 MAOB MAP3K3 MAP4K4 MCM2 MCM3 MCM4 MCM5 MCM6 MCM7 MCPH1 MDH1 MED10 MED17 MED6 MEIG1 METTL16 METTL17 METTL21A METTL9 MEX3D MFAP1 MFN2 MIB1 MIB2 MICOS13 MIOX MMP25 MND1 MOCS2 MPPED1 MRC2 MRE11 MRNIP MRPL12 MRPL17 MRPL2 MRPL24 MRPL27 MRPL38 MRPL39 MRPS18C MRPS2 MRPS22 MRPS28 MRPS33 MRPS6 MSH2 MSH6 MT-ATP6 MT-CO1 MT-ND1 MT-ND3 MT-ND4 MT-ND5 MTCL3 MTERF3 MTG1 MTRF1L MTX1 MYH10 MYH9 NAA40 NAB1 NAP1L1 NASP NBN NCAPG NCLN NDRG1 NDUFB3 NDUFS7 NDUFS8 NEDD8 NFYB NHP2 NIF3L1 NIFK NIPBL NKAPL NLK NME2 NOAZFP NOL4L NOP10 NOP58 NSD3 NTAQ1 NTMT1 NUBP1 NUBPL NUDCD1 NUDCD2 NUDT8 NUP107 NUP160 NUP205 NUP210 NUP50 NUP85 NYNRIN OMA1 OPA1 ORC4 OSGEP OXNAD1 PAK1IP1 PANX2 PAPOLG PBDC1 PCIF1 PCK1 PCNA PDCL3 PDE12 PDIA5 PDPK1 PELO PES1 PEX5 PGBD1 PGBD2 PGBD3 PGBD4 PGD PGLYRP2 PGM3 PHAX PHRF1 PIAS2 PIGG PIM1 PIWIL1 PKD2 PLA2G15 PLAC8L1 PLB1 PLIN5 PLK1 PMS1 PNLDC1 PNN POGZ POLA1 POLA2 POLE POLR2A POLR2I POTEF PPIA PPIH PPM1G PPP3R1 PPP4C PRC1 PRDX2 PRIM1 PRIM2 PRKD2 PRKG2 PRKRIP1 PRMT6 PROM1 PRPF19 PRPF38A PRPSAP1 PRSS33 PSAP PSAPL1 PSENEN PSMA6 PSMB1 PSMD3 PSME3 PTCD1 PTPMT1 PTPN11 PTPRC PTPRJ PUM3 PUS7 PYROXD1 QRICH2 RAB1A RAB5IF RAD21 RAD50 RAD51 RAE1 RANBP2 RARS2 RASEF RBBP4 RBM18 RBM22 RBMS1 RCOR3 REXO4 RFC2 RFC3 RFC4 RFC5 RFK RFX5 RNF10 RNF126 RNF170 RNF8 RPA1 RPF2 RPL27A RPL6 RPL7 RPLP2 RPS10 RPS25 RPS5 RPS6KA5 RPSA RREB1 RRM1 RRM2 RRM2B RRS1 RTF2 RTL1 RTN4IP1 RUNX1 RUNX3 SAE1 SAP18 SAP30BP SAT2 SATL1 SBDS SCAND3 SEC61B SENP7 SENP8 SET SETD2 SF3B2 SF3B3 SF3B5 SFRP5 SFSWAP SHMT1 SLBP SLC13A3 SLC15A1 SLC1A2 SLC2A13 SLC46A1 SLC47A1 SLC8A3 SMC1A SMC2 SMIM30 SMYD1 SNRPA1 SNRPB2 SNRPC SNRPD1 SNRPD2 SNRPF SNU13 SNW1 SOX12 SOX6 SPTBN1 SRPK2 SRRM2 SRSF10 SRSF4 SRSF9 STK33 STRAP STX17 SUMO3 SUPT16H SURF2 SYNE1 SYP TBC1D13 TDRD12 TDRD5 TDRD9 TDRKH TEX261 TFB1M TFDP1 TFPI THOP1 TIGD1 TIGD2 TIGD6 TIMCC TIMM17A TIMM50 TMA16 TMED7 TMEM144 TMEM161B TMEM177 TMEM214 TMEM70 TMPRSS3 TNXB TOB2 TOMM20 TOMM40 TOPBP1 TPR TRA2B TRAF2 TRAF3 TRAF4 TRAF6 TRIAP1 TSLIG1 TTLL4 TTPAL TUBA3D TUBA8 TUBB4B TXN2 TYMS TYW2 U2AF1L4 U2AF2 UBA2 UBA52 UBB UBE2A UBE2J1 UBE2J2 UBFD1 UPF3A UQCR10 UQCRH UQCRQ UTP18 UTP3 VAPA VBP1 VDAC2 VIT VPS72 WASHC3 WDHD1 WDR74 WDR82 WEE2 WRN WWTR1 XIAP XPO7 XRRA1 YARS2 YBX2 YBX3 YIPF5 YWHAB YWHAE ZAN ZBED5 ZDHHC6 ZGPAT ZMYM1 ZMYM5 ZMYM6 ZNF341 ZNF608 ZNF609
Column: 41467_2024_54720_MOESM10_ESM.xlsx-total_DEGs_in_X_RNAi_summary-Unnamed_5

Genes (71): ACADSB ACAT1 ATAD3B ATPAF2 BCS1L CASP3 CHCHD10 COA4 COQ8A COX17 COX19 DHODH DUT GADD45GIP1 GLRX5 HAGH HEMK1 HIGD2A HMGCL HSPE1 LIPT2 METTL17 MRPL12 MRPL17 MRPL2 MRPL24 MRPL27 MRPL38 MRPL39 MRPS18C MRPS2 MRPS22 MRPS28 MRPS33 MRPS6 MT-ATP6 MT-CO1 MT-ND1 MT-ND2 MT-ND3 MT-ND4 MT-ND5 MTERF3 MTG1 MTRF1L MTX1 NDUFB3 NDUFS7 NDUFS8 NUBPL OMA1 OPA1 PTCD1 PTPMT1 RAB5IF RARS2 RTN4IP1 STX17 TFB1M TIMM17A TIMM50 TMEM177 TMEM70 TOMM20 TOMM40 TXN2 UQCR10 UQCRH UQCRQ VDAC2 YARS2
Column: 41467_2024_54720_MOESM10_ESM.xlsx-total_DEGs_in_X_RNAi_summary-Unnamed_7

Genes (340): AARS1 ABCF1 ACSL4 ACY1 ADGRL4 ADK AEN AFG3L2 ALDH2 ANK3 APLP2 APP ASNS ASXL2 ATF6B ATP1B1 ATP5F1A ATP5F1C ATP5MC2 ATP6V1G2 BAG6 BCKDHA BIRC3 BMP1 BRF1 BTF3 C1QBP CACNA2D3 CALML3 CALR CALU CAPNS2 CARS1 CASZ1 CBR1 CCAR2 CCT3 CCT6A CDV3 CHAT CHCHD10 CHD1 CHORDC1 CLTC CLUH CNBP COL24A1 COL4A6 COL7A1 COLEC11 COX17 COX5A CPA2 CRISP1 CRNKL1 CYC1 CYLD CYP2B6 CYP2J2 DARS1 DBI DDOST DDX6 DHX58 DMD DNAJB4 DNAJC2 DNAJC7 DNM1L DYNC1H1 DYNLL2 ECPAS EEF1A1 EEF1B2 EEF1G EEF2 EGR1 EGR4 EIF1AX EIF2S1 EIF3A EIF3I EIF4B EIF4G3 ENO1 EPRS1 ERCC6 ETV4 FABP3 FAM78A FAU FBP1 FKBP1B FKBP4 FMNL2 GAPDH GBF1 GFM1 GIGYF1 GLIPR1L1 GLUD1 GM2A GNG12 GNL2 GNL3 GOLGA3 GSK3B GSPT1 H1-8 H2AC1 H2AJ H4C1 HADH HDAC2 HK2 HMCN1 HNRNPL HSP90AA1 HSPA4L HSPA5 HSPA8 HSPA9 HSPD1 HSPE1 IARS1 IK INHBE IPO7 KCP KDM5B KLF13 KLF4 KLK13 LAPTM4B LARS1 LETM1 LGR4 LIPA MAK16 MDH1 MEX3D MIX23 MRC1 MRPL3 MRPS2 MRPS5 MSH6 MSI1 MT-ATP6 MT-CO1 MT-CYB MT-ND3 MTCL3 MYH7 NANOS1 NDST2 NDUFA13 NDUFA9 NDUFB3 NELFCD NIF3L1 NIPBL NKX6-1 NME1 NOB1 NOP56 NOTCH3 NPC2 NRBP2 NUP210 PA2G4 PABPC1 PCK2 PDIA5 PDIA6 PES1 PGBD1 PGBD4 PHB1 PHB2 PI16 PIWIL1 PLA2G3 POGK POLR2A PPIA PRDX4 PRKDC PROX1 PRSS12 PSAP PTGES2 RAB10 RACK1 RAN RBL2 RBM25 RPL10 RPL10A RPL11 RPL12 RPL13 RPL13A RPL14 RPL15 RPL17 RPL18 RPL18A RPL19 RPL21 RPL22 RPL23 RPL23A RPL24 RPL26 RPL27 RPL27A RPL28 RPL3 RPL31 RPL32 RPL34 RPL35A RPL36 RPL36A RPL37 RPL37A RPL4 RPL5 RPL6 RPL7 RPL7A RPL8 RPL9 RPLP0 RPLP1 RPLP2 RPN1 RPS10 RPS11 RPS12 RPS13 RPS14 RPS15 RPS15A RPS16 RPS17 RPS19 RPS2 RPS20 RPS23 RPS24 RPS25 RPS26 RPS27A RPS27L RPS29 RPS3 RPS3A RPS4Y1 RPS5 RPS6 RPS7 RPS8 RPS9 RPSA RRS1 RTF1 RUNX3 RYR2 SAT2 SCAND3 SCAPER SDHA SDHB SDHD SEC61B SERBP1 SERF2 SET SF3A1 SFTPD SIN3A SLC17A5 SLC25A6 SLC49A3 SLC4A8 SLC7A6 SMIM30 SMIM7 SNRPD1 SNW1 SOD1 SOD2 SPINT3 SPTBN1 SPTSSA SSR1 ST13 STIP1 SVIL TARS1 TFPI THOP1 TIGD1 TIMM9 TLN1 TMEM216 TNNI2 TNXB TPI1 TPM1 TPT1 TRAF1 TSPAN7 TTN TUBA1A TUBB4B TUFM UBA52 UBB UQCRC1 UQCRFS1 UQCRH UTP18 WFDC8 WFIKKN2 XBP1 YBX2 YBX3 YWHAE ZAN ZBED1 ZC3H10 ZMAT5 ZMYM1 ZMYM6 ZNF333 ZNFX1 ZNHIT1
Column: 41467_2024_54720_MOESM10_ESM.xlsx-total_DEGs_in_X_RNAi_summary-Unnamed_9

Genes (39): ALDH2 ATP5F1A ATP5F1C ATP5MC2 BCKDHA C1QBP CHCHD10 COX17 COX5A CYC1 GFM1 GLUD1 GNG12 HADH HSPA9 HSPD1 HSPE1 LETM1 MRPL3 MRPS2 MRPS5 MT-ATP6 MT-CO1 MT-CYB MT-ND3 NDUFA13 NDUFA9 NDUFB3 PCK2 SDHA SDHB SDHD SOD2 SPINT3 TIMM9 TUFM UQCRC1 UQCRFS1 UQCRH
Column: 41467_2024_54720_MOESM10_ESM.xlsx-total_DEGs_in_X_RNAi_summary-Unnamed_11

Genes (128): ACP2 ACTB AHNAK ANK3 ANKRD44 APOB ATP2A2 ATR BIRC2 CACNA1S CAPN9 CCDC60 CD82 CDC25C CDKAL1 CELF5 CEP162 CFL1 CFP CLN8 CNBD2 CNGB1 COL18A1 COL6A6 COTL1 CTSA CTSB CTSC CTSL CTSV CYP2J2 CYRIB DAPK1 DCDC2 DCLK3 DCX DDX17 DNAH17 DNM1L DOCK1 DTHD1 DYNLL2 DYNLT2B EEA1 EFCAB6 EGR1 EP400 ERC1 GATA4 GLIPR2 GOLGA4 GTF2IRD2 GTF2IRD2B H4C1 HAAO HCRTR2 HPGDS HVCN1 IMPDH2 JUN KCNK18 KIAA2012 KRI1 LAMA1 LAMA2 LMLN LYAR MFHAS1 MFN2 MIB2 MIOX MMP2 MRC1 MT-ATP6 MT-ND3 MT-ND4 MUC5AC MYH10 NDRG1 NEK4 PANK4 PDIA5 PGBD1 PGBD3 PGD PGLYRP2 PKD2 PLA2G15 PLAC8 PLBD2 PLIN5 PLSCR1 POLR2A POTEF PSAP PTPRD PTPRJ RUNX1 SCAND3 SLC24A5 SLC2A13 SLC32A1 SLC43A3 SLC47A2 SLC9A3 SOD1 SPATA1 SRRM2 SYNE1 SYTL5 TDO2 TFPI TIGD1 TIGD6 TMEM144 TRAF2 TRAF3 TRAF6 TRPM1 TTPA UBB VIT XIAP ZBED5 ZBED8 ZC2HC1A ZNF341 ZNF609
Column: 41467_2024_54720_MOESM10_ESM.xlsx-total_DEGs_in_X_RNAi_summary-Unnamed_13

Genes (5): DNM1L MFN2 MT-ATP6 MT-ND3 MT-ND4
Column: 41467_2024_54720_MOESM10_ESM.xlsx-total_DEGs_in_X_RNAi_summary-Unnamed_15

Genes (164): AADAT ACSL4 ADAMTS20 ADARB2 AHSA1 AIP ANKRD30BL ARF1 ARF3 ARF5 ATP5MC2 BAG3 CACYBP CALR CCNB1 CCT2 CCT3 CDK2AP2 CHD1 CHORDC1 CIAPIN1 CLK2 CNBP COPB1 COPS5 COTL1 CREB3L1 CRNKL1 CSNK2B CSTF2 DAD1 DNAJB2 DNAJB4 DNAJC1 DNAJC7 EEF1G EGR3 EGR4 EIF4A1 EIF4E1B EIF5A FBP1 FCGBP FKBP4 FKRP FOXF1 GAR1 GATM GFI1 GLRX GSK3B H1-8 H2BC18 H4C1 HDLBP HM13 HMGB1 HPGDS HSP90AA1 HSPA4L HSPA5 HSPA8 HSPA9 HSPD1 HSPE1 JUN KIAA0319 KRTCAP2 L2HGDH LAPTM4B MAK16 MRPL12 MRPL2 MRPS33 MSN MT-ATP6 MT-CO1 MT-ND1 MT-ND3 MT-ND4 MT-ND5 NAP1L1 NDUFB3 NDUFB8 NDUFS4 NKX6-1 NOP56 NUCB1 NUDC NUP210 P4HB PA2G4 PDCD6 PDIA5 PHRF1 PMPCB PPIA PPP1R3C PRPSAP1 PTGES2 PTPMT1 RAB5IF RAD51 RBL2 RBM12 RCN2 RDH13 RNF7 RPAP3 RPL11 RPL13 RPL23A RPL27A RPL28 RPL7A RPN1 RPS13 RPS4Y1 RUVBL1 SAP18 SAR1A SEC61A2 SEC61B SELENOS SET SF3B2 SH3GLB1 SMARCE1 SND1 SNRPA SNW1 SOX8 SRP72 SRSF10 SSR2 SSR3 STIP1 STT3A TAGLN3 TARS1 TCP1 TDRKH TMED7 TMEM33 TOMM70 TP63 TRAF2 TRAF3 TRAM1 TUFM UBA52 UBB UBE2A UFL1 UGGT1 UQCC1 VDAC2 WSB1 XBP1 XIAP YIF1B YY1 ZBED1 ZFAND5
Column: 41467_2024_54720_MOESM10_ESM.xlsx-total_DEGs_in_X_RNAi_summary-Unnamed_17

Genes (25): AADAT ALDH2 ATP5MC2 GATM HSPA9 HSPD1 HSPE1 L2HGDH MRPL12 MRPL2 MRPS33 MT-ATP6 MT-CO1 MT-ND1 MT-ND3 MT-ND4 MT-ND5 NDUFB3 NDUFB8 NDUFS4 PTPMT1 RAB5IF TUFM UQCC1 VDAC2
Column: 41467_2024_54720_MOESM10_ESM.xlsx-total_DEGs_in_X_RNAi_summary-Unnamed_19

Genes (221): AARS1 ACTB ACTG1 ACY1 ADARB2 ANK1 APOB ARMC1 ASMTL ASPM ATIC AURKA BCS1L CAD CBFA2T2 CBFB CBX3 CCNB1 CCNB2 CDC20 CDC25C CDK1 CDK12 CDT1 CELF5 CHAF1A CHTF18 CKAP5 CKS2 COLEC10 CTPS1 CTSL CTSV CYLD DCTD DCTN1 DDB1 DDX18 DDX21 DDX39B DDX4 DDX55 DEUP1 DIS3L2 DKC1 DLGAP1 DNM1L DOCK1 DUT EIF3J ERCC6L ESF1 ESPL1 EXO1 EXOSC3 FAM120B FAM32A FANCD2 FAXC FCGBP FLOT1 FSCN1 GATA3 GIN1 GINS3 GLRX3 GPATCH4 GPX4 GTPBP2 H1-8 H2AC1 H2AJ H2AZ1 H2BC13 H3C15 HAT1 HMGB1 HPGDS HSD17B10 HSP90AA1 IARS1 KIF15 KIF20A KIF23 KIF4B KPNA2 KPNB1 KRI1 KTN1 LHFPL7 LIMA1 LLGL1 LMNA LRWD1 LSM14B LYAR MAP2K6 MCAT MCM2 MCM3 MCM4 MCM5 MCM6 MCM7 MDH2 MFN1 MFN2 MGME1 MIB1 MIB2 MND1 MRNIP MRPL17 MRPL3 MRPS7 MYH7 NASP NAV2 NBN NELFCD NME2 NUP133 NUP160 NUP210 NUTF2 OPA1 ORC3 ORC4 PARP1 PARP2 PCNA PGM3 PI16 PIWIL1 PKN2 PLK1 PMS1 POLA1 POLD1 POLE POLH POLR2A POLR2H PRC1 PRDX2 PRIM1 PRIM2 PRMT1 PTPMT1 QNG1 RAB5IF RAD21 RAD50 RAD51 RANGAP1 RARS1 RASEF RBBP4 RBFOX3 RFC2 RFC5 RNF170 RNF8 RPA1 RPLP2 RPS5 RRM1 RRM2 RRM2B RTL1 RUNX1 SCAP SHMT1 SLBP SLC17A5 SLC25A19 SLC7A6 SMC2 SMC3 SMC4 SNRPC SPOUT1 SPTBN1 SRRT SRSF10 SSRP1 STK24 SUPT16H SYNE1 TASOR TDRD1 TDRD12 TDRD6 TDRD7 TDRD9 TNXB TOB2 TOPBP1 TRA2B TRAF2 TRAF3 TRAF4 TTPAL TUBA3D TUBB4B TYMS UBA2 UBB UBFD1 ULK1 WASHC3 WDR82 YBX2 YBX3 YWHAB YWHAE ZAN ZMYM5 ZNF341 ZNF609 ZNFX1
Column: 41467_2024_54720_MOESM10_ESM.xlsx-total_DEGs_in_X_RNAi_summary-Unnamed_21

Genes (16): ALDH1L2 BCS1L DNM1L DUT MCAT MDH2 MFN1 MFN2 MGME1 MRPL17 MRPL3 MRPS7 OPA1 PTPMT1 RAB5IF SLC25A19
Column: 41467_2024_54720_MOESM10_ESM.xlsx-total_DEGs_in_X_RNAi_summary-Unnamed_23

Genes (54): ADARB2 BANF1 BRK1 CALML5 CDK2AP2 CKS2 COX19 DCDC2B DMRT2 DSCC1 EIF1 FBP1 FKBP1B GABRB2 GAR1 H2AZ1 H3-5 H4C1 HSP90AA1 HSPA8 HSPE1 IARS1 KRTCAP2 LIMA1 LMNA MAP4K4 MRC2 MRPL2 MRPL24 MT-ATP6 MT-ND1 NDUFB3 PIM1 PPP3R1 QARS1 RAB1A RARS1 RFK RPLP2 SEC61B SF3B5 SLC8A3 SNRPD2 SUMO3 TDRKH TRAF6 TRIAP1 UBB UBE2A UQCR10 UQCRH UQCRQ VDAC2 YBX3
Column: 41467_2024_54720_MOESM11_ESM.xlsx-Supplementary_Data_8-Supplementary_Data_8_Summary_of_RNAi_phenotypes_of_upregulated_and_downregulated_genes_affected_by_opa1_knockdown

Genes (54): ADARB2 BANF1 BRK1 CALML5 CDK2AP2 CKS2 COX19 DCDC2B DMRT2 DSCC1 EIF1 FBP1 FKBP1B GABRB2 GAR1 H2AZ1 H3-5 H4C1 HSP90AA1 HSPA8 HSPE1 IARS1 KRTCAP2 LIMA1 LMNA MAP4K4 MRC2 MRPL2 MRPL24 MT-ATP6 MT-ND1 NDUFB3 OPA1 PIM1 PPP3R1 RAB1A RARS1 RFK RPLP2 SEC61B SF3B5 SLC8A3 SNRPD2 SUMO3 TDRKH TRAF6 TRIAP1 UBB UBE2A UQCR10 UQCRH UQCRQ VDAC2 YBX3
Column: 41467_2024_54720_MOESM13_ESM.xlsx-Supplementary_Data_10-Supplementary_Data_10_Summary_of_PCR_primers_for_cloning_mitochondrial_protein_genes

Paper: PMC11645412 (part 2 of 2)
